Gene lists read by software from the paper's tables and supplementary files (Rummagene). Names were converted to human gene symbols, whatever the organism studied; row order is not kept.

Genes (15): TIMP1, MMP14, MMP15, LAMB2, FN1, CCN2, MMP16, MMP2, MMP9, TIMP3, TIMP4, TIMP2, COL1A1, BSG, COL3A1
Column: 12917_2020_Article_2465.nxml--Unnamed_0
Caption: samples. Further information about the primers employed in this study is specified in Table **5**  References of the primers utilized in this studyTIMP1TIMP2TIMP3TIMP4COL1A1COL3A1FN1LAMB2GAPDH

Genes (7): MMP9, MMP16, MMP15, MMP2, CCN2, MMP14, BSG
Column: 12917_2020_Article_2465.nxml--Gene
Caption: samples. Further information about the primers employed in this study is specified in Table **5**  References of the primers utilized in this studyTIMP1TIMP2TIMP3TIMP4COL1A1COL3A1FN1LAMB2GAPDH

Genes (9): TIMP4, TIMP3, FN1, TIMP2, COL3A1, GAPDH, LAMB2, TIMP1, COL1A1
Column: 12917_2020_Article_2465.nxml--Gene_1
Caption: samples. Further information about the primers employed in this study is specified in Table **5**  References of the primers utilized in this studyTIMP1TIMP2TIMP3TIMP4COL1A1COL3A1FN1LAMB2GAPDH

Paper: PMC7388500
